Gene lists read by software from the paper's tables and supplementary files (Rummagene). Names were converted to human gene symbols, whatever the organism studied; row order is not kept.

Genes (420): HSPB1, FNDC3B, MAMDC2, AGAP1, ADAMTS12, S100A10, COBLL1, PCDH9, COXFA4L2, PLAAT3, GYG2, RPS29, SNX29, EHBP1, RPL19, STARD13, CELF1, ADGRL4, CLSTN2, RGS5, GOLGA4, LRP4, SAT1, MAN1A1, PDE4DIP, PRKG1, PTEN, APOE, SH3RF1, HDC, MLXIPL, KIT, PEAK1, CCND3, TENM3, FAM13A, ADIPOQ, EGFL7, SMYD3, PAN3, RPS9, GPAM, EBF1, ABLIM3, TMEM135, NAV1, RPL23A, SYNE1, REV3L, ARL15, ITPR2, PTPRB, FYN, LGMN, RPS11, DMD, THBS4, PARD3, FER, MITF, CADM2, MALRD1, HPGD, EMCN, LAMC1, RPS8, ITM2B, WWP1, RHOBTB3, ME1, PLCB1, ABCA9, KANK1, LHFPL6, RPL10, ITIH5, COL4A2, RPS24, NEBL, RBMS1, TCF7L2, ACSS3, PTPRS, BST2, RNF150, RPL15, COL6A1, GPX3, MEF2A, VKORC1L1, STAB1, FOXO3, DOCK4, RUNX1T1, PTMA, G0S2, FASN, SPARCL1, CD74, SLTM, SORBS1, ID1, HLA-B, PDGFC, LIPE, MAGI1, TPT1, RBP7, ABCA6, IGFBP7, PLXNA4, PDZRN3, AFF3, ATP5F1E, MRTFB, RNF130, VWF, MS4A6A, TAOK3, MKLN1, CTIF, SEMA3A, COL6A3, RPL28, IGFBP5, MEF2C, PHLDB2, NRIP1, APBB1IP, THRB, CYRIB, TNS3, NUMB, EPS8, MTSS1, WSB1, SLC19A3, ATG7, PRKAG2, ANXA2, ANKRD44, HLA-DRA, LAMA2, DCLK1, RPL35A, RPS25, TENT2, FAU, RPS7, ANO6, FRMD4A, DENND4C, SLC7A6, SHANK3, PDE3B, RPS4X, UBC, PITPNC1, COL25A1, UBR3, TPM1, PBX1, GBE1, HPGDS, CDH13, ELMO1, PPP2R1B, TPRG1, DOCK8, MYO9B, ZBTB16, SLC8A1, TCF7L1, ANGPTL4, ACSS2, ENOX1, ADH1B, SLC9A9, FOXP2, RPL36, RBPMS, SH3D19, FCHSD2, IFI27, APBB2, TCF12, RBM47, GHR, EXOC6B, GRK5, TNS1, PPARG, ABCC9, CRIM1, IMMP2L, PRKAR2B, SPIDR, AQP7, GPC6, TPSAB1, BTNL9, TINAGL1, RPS3, EIF1, CCSER1, ANK2, PNPLA2, SOX5, CCDC80, SAMHD1, DLG1, PDZD2, MYO1F, RPL38, GUCY1A2, ACYP2, EBF2, ABCA8, RGS6, OGA, YAP1, ZEB1, NTM, HMGB1, CALD1, F13A1, PTGER3, PTK2, WDPCP, ARHGAP15, RPS23, FRMD4B, CPM, MAPK10, COL18A1, RPS16, FIGN, SLC24A3, SVEP1, ARHGAP29, PCED1B, GRK3, AGPAT2, RPS13, ROBO2, RPL31, UBE2E2, RALGAPA2, PLCL1, PDGFRB, RPL29, STEAP4, RPL30, ACSL1, CD63, ACTG1, PLEKHA7, ECHDC2, GNAQ, PLIN4, TACC1, THSD7B, ARHGAP26, SSH2, SASH1, KCNAB1, PALMD, BCL2, MAST4, ABLIM1, MYO5A, ARHGAP10, EPAS1, RASAL2, RTN3, ABCA10, PRKCH, CLDN5, LDB2, EPB41L2, HDAC9, TPSB2, CLMP, GNG11, POLR2L, SLCO3A1, MDFIC, MSR1, INSR, KIAA1217, RAB27B, PTPRC, MED13L, COLEC12, PICALM, CDC42BPA, ENG, SRGAP2B, MYL9, KALRN, IQGAP2, PDE4D, FRMD3, HOOK2, RAPGEF2, GABRE, PFKFB3, FBXL7, MGLL, CD59, LENG8, FABP5, NOTCH3, ALCAM, COL1A1, HLA-A, UVRAG, MECOM, KAZN, CIDEC, SESTD1, ACACB, VWA5A, RPL8, SKAP1, LIMCH1, ITGA7, MGST3, LRMDA, BNC2, PPP3CA, A2M, HLA-E, ZFP36L1, DNAAF9, PI16, SIK2, PPP1R12B, COL4A1, HLA-C, GAS7, CCDC88A, ITSN1, DPYSL2, CTSB, TNXB, PABPC1, GPD1, PLIN1, FOXO1, ASAP1, LAMA4, PDE8A, AKAP13, ELMOD3, RIPOR2, SCN9A, ADGRF5, AKT3, HSPG2, RBPJ, ANXA1, RNASE1, USP33, IFITM3, UGP2, POSTN, MAGI2, RPS21, CAVIN1, CALM1, PLPP3, EMP1, TMEM132C, HIP1, PID1, LDLRAD4, NAV2, MYO1B, TRPS1, CD36, TMTC1, CHST11, SLIT3, H3-3B, RPS12, TNRC6A, ABCA1, FERMT2, ZSWIM6, PHLDB1, MGST1, SYTL3, NRP1, ADK, MGP, ASPH, MT2A, RPL27A, FHIT, SOS1, LIMA1, EFNA5, CAT, ERBB4, RABGAP1L, PRICKLE2, ST6GALNAC3, LPL, SYNE2, PTPRF, CACNA2D1, CSMD1, COL5A2, ZFAND3, TLN2, UBA52, TEAD1, ETV6, COL5A3
Column: pgen.1009018.s017.xlsx-S10_table-S10_table_Signature_genes_identified_in_8_adipose_cell-types
Caption: qualified cells from the 6 individuals. We identified 8 clusters and 697 signature genes (**S10 Table**)  Signature genes identified in the 8 adipose cell-types.(XLSX)  Click here for additional data file

Paper: PMC7515203
